Paper: PMC11573575
Gene lists read by software from the paper's tables and supplementary files (Rummagene). Names were converted to human gene symbols, whatever the organism studied; row order is not kept.

Column: fcell-12-1481818.nxml-TABLE_2-Gene
Genes (22): APOD, COL1A2, EDNRB, ELMO1, EMP1, FSTL1, GEM, ITM2A, LUM, MCC, MFAP4, NID1, PDGFD, PRELP, SERTAD4, SPARC, TFPI, TGIF1, TMEM47, TRIM59, TUBB6, VCAM1
